Paper: PMC8705633
Source: Rummagene, which extracts columns of genes from supplementary tables. Genes are given as human symbols even where the study used another organism, and not in the table's order.

Column: vaccines-09-01427.nxml--Genes
Caption: identified. The names, abbreviations, degree, and bottleneck for these hub genes are shown in **Table 1**  Top 10 hub genes expressed in intestinal epithelial tissue of C. parvum infected patient and its topological propertiesIFIT3IFITM1GBP1IFI44IFIT2MX1TRIM22NMIIFI27IFIT5
Genes (10): IFI44, RSAD2, IFIT1, ISG15, STAT1, IFI44L, IFITM1, IFIT3, OAS1, MX1

Column: vaccines-09-01427.nxml--Gene
Genes (10): IFI27, IFI44, IFIT5, TRIM22, NMI, IFIT3, GBP1, IFIT2, MX1, IFITM1
